Gene lists read by software from the paper's tables and supplementary files (Rummagene). Names were converted to human gene symbols, whatever the organism studied; row order is not kept.

Genes (1974): ABCB4, ABCB7, ABCC12, ABCC2, ABCC3, ABCC4, ABCD2, ABHD12, ABHD2, ABHD4, ABI1, ABI3BP, ABL2, ABLIM1, ABRA, ABTB2, ABTB3, ACAT2, ACKR3, ACP7, ACSM6, ACTBL2, ACTN4, ACVR2A, ADAM10, ADAM12, ADAM9, ADAMTS14, ADAMTS16, ADAMTS18, ADAMTS3, ADAMTS6, ADAMTS8, ADAMTSL1, ADAMTSL3, ADAMTSL4, ADCY2, ADCY9, ADGRG6, ADGRL1, ADGRL2, ADGRL3, ADM, ADRA1B, ADRA1D, ADRA2A, ADRB2, ADTRP, AFAP1, AFAP1L2, AGA, AGAP1, AGAP3, AGBL4, AGK, AGPAT5, AGPS, AGR3, AHNAK, AHR, AIG1, AJUBA, AK2, AK5, AK9, AKAP10, AKAP12, AKAP5, AKAP7, AKAP9, AKIP1, AKT3, ALCAM, ALDH3B1, ALDH8A1, ALOX5AP, ALPK2, AMIGO2, AMOT, AMOTL1, AMOTL2, ANAPC1, ANGPT2, ANK1, ANK2, ANK3, ANKFY1, ANKH, ANKRD1, ANKRD10, ANKRD13A, ANKRD2, ANKRD28, ANKRD33B, ANKRD46, ANKRD50, ANKRD52, ANKRD55, ANKS1B, ANO4, ANTXR2, ANXA1, ANXA2, ANXA3, ANXA5, AOPEP, AP1G1, AP3M2, AP4S1, APAF1, APBA2, APBB2, APCS, APH1B, APLN, AR, ARB2A, ARFGAP2, ARHGAP10, ARHGAP12, ARHGAP17, ARHGAP18, ARHGAP29, ARHGAP31, ARHGAP42, ARHGEF26, ARHGEF28, ARHGEF3, ARID1A, ARID1B, ARID3B, ARID5B, ARK2C, ARK2N, ARL15, ARL4A, ARL4C, ARL6IP6, ARMH4, ARNT2, ARPP21, ARSJ, ART4, ARTN, ASAP1, ASB1, ASB5, ASIP, ASMT, ASTN2, ATF1, ATF3, ATOX1, ATP10D, ATP13A2, ATP1A2, ATP23, ATP2B4, ATP2C1, ATP5MC3, ATP8B1, ATXN1, ATXN10, ATXN7L1, AUTS2, AXL, AZIN1, AZIN2, B3GALNT2, B3GALT2, B3GLCT, B4GALT4, BAALC, BACH1, BACH2, BAG3, BANP, BARHL2, BAZ2B, BBS9, BCAP29, BCAR1, BCAR3, BCAT1, BCHE, BCKDHB, BCL10, BCL2, BCL2L1, BCL2L13, BCL6, BCOR, BDH1, BET1, BFSP1, BICC1, BICRA, BIN2, BIRC3, BLK, BMAL1, BMAL2, BMP7, BMPR1B, BMS1, BMX, BNC2, BNIP3L, BOK, BRAP, BRINP1, BRWD3, BTBD9, BTF3, C11orf71, C12orf75, C12orf76, C15orf40, C18orf63, C19orf33, C1D, C1GALT1, C1QTNF7, C1orf116, C1orf185, C1orf94, C20orf203, C22orf23, C2CD3, C3orf52, C4orf51, C6orf118, C8orf58, C8orf89, CA10, CA11, CABCOCO1, CABLES1, CABYR, CACHD1, CACNA2D1, CACNG4, CADM1, CALCRL, CALD1, CALM2, CALML3, CAMK2D, CAMK2G, CAMK4, CAMTA1, CAPN13, CAPN2, CAPZA3, CARMIL1, CASK, CAST, CAV2, CAVIN1, CAVIN4, CBLC, CBR4, CBX5, CC2D2A, CCDC112, CCDC12, CCDC34, CCDC59, CCDC62, CCDC7, CCDC80, CCDC81, CCDC97, CCDC9B, CCN1, CCN2, CCN6, CCND1, CCND3, CCNG2, CCNH, CCNY, CCSER2, CD200, CD247, CD2AP, CD34, CD36, CD44, CD83, CD96, CDC42EP3, CDC50A, CDCA7, CDCP1, CDH1, CDH13, CDH2, CDH4, CDH5, CDH6, CDH7, CDH8, CDIN1, CDK15, CDK17, CDK6, CDKN3, CDR2, CDV3, CEMIP2, CENATAC, CENPA, CENPN, CEP112, CEP192, CEP57, CEP63, CEP85, CEP85L, CFAP20DC, CFAP300, CFAP91, CFAP95, CFL2, CFTR, CGN, CGNL1, CHCHD3, CHCHD6, CHD6, CHKA, CHMP5, CHMP6, CHN1, CHP1, CHRD, CHRM3, CHRNA1, CHRNA10, CHRNB3, CHST11, CHSY1, CHSY3, CIITA, CIMIP1, CITED2, CLASP1, CLASP2, CLCN3, CLDN1, CLDN23, CLEC16A, CLEC3B, CLIC5, CLIP2, CLIP4, CLMN, CLSTN1, CLXN, CMIP, CMSS1, CMTM4, CNIH3, CNN3, CNOT12, CNR1, CNST, CNTN1, COG3, COG7, COL11A1, COL18A1, COL5A3, COL6A5, COL8A1, COL9A1, COLGALT2, COMTD1, COPS2, COPS6, COQ2, CORO1C, COTL1, CPA1, CPA5, CPA6, CPED1, CPM, CPO, CPOX, CPQ, CRADD, CREB1, CREB3, CREB5, CREBBP, CREBL2, CRHBP, CRIM1, CRISPLD2, CRPPA, CRTAM, CRYGN, CSMD3, CSNK1A1, CSNK1G3, CSRP1, CST3, CTAG1B, CTAGE1, CTHRC1, CTIF, CTLA4, CTNNA2, CTNNA3, CTNNAL1, CTNND1, CTNND2, CTSL, CTSO, CTTNBP2NL, CUBN, CUEDC1, CUL4B, CWC22, CXCL13, CXCL6, CXCL8, CYP24A1, CYP27A1, CYSLTR2, CYTH3, DAAM1, DAB1, DACH1, DACT1, DAGLB, DAP, DAPK3, DCAF17, DCBLD2, DCC, DCLK1, DCLK3, DCP2, DCT, DDAH1, DDX10, DDX18, DDX47, DDX5, DDX52, DEFB115, DEK, DENND1A, DENND1B, DENND2A, DENND2B, DENND3, DENND5B, DERA, DESI2, DGKD, DHFR2, DHRS12, DHX15, DHX8, DIABLO, DIAPH1, DIAPH3, DIO2, DIP2B, DIPK1A, DIRAS2, DIRAS3, DIS3L2, DKK1, DKK3, DLG1, DLG5, DNAH12, DNAH5, DNAH7, DNAJC1, DNAJC6, DNAJC7, DNMT3B, DOCK1, DOCK10, DOCK2, DOCK5, DPF1, DPF3, DPP4, DPYSL2, DRD2, DSEL, DSG1, DST, DTNB, DTWD1, DUSP1, DUSP10, DUSP14, DUSP5, DYM, DYNC1H1, DYNC2LI1, EBF1, EBNA1BP2, ECHDC1, ECT2, EDIL3, EDN1, EED, EFCAB11, EFCAB13, EFCAB5, EFHC1, EFNA5, EGF, EGFLAM, EGFR, EGLN1, EGLN3, EHD4, EHF, EIF2AK1, EIF3F, EIF4E2, EIF4G3, ELAPOR1, ELAVL2, ELFN2, ELL, ELMO1, ELP2, EML1, EML2, EMP1, EN1, ENAH, ENTPD4, ENTPD7, EP400, EPAS1, EPB41L2, EPB41L5, EPDR1, EPG5, EPGN, EPHA2, EPHA3, EPHA4, EPHA5, EPHA7, EPN2, EPO, EPS15L1, EPS8, ERBIN, ERC2, ERCC2, ERG, ERG28, ERI3, ERICH3, ERRFI1, ESRP2, ESYT2, ETAA1, ETS1, ETV1, ETV6, EVA1A, EVC, EVI2A, EVL, EXOC4, EXOC6, EXOC6B, EXPH5, EXT1, EYA2, F2RL1, F3, FABP12, FADD, FAHD2A, FAM107A, FAM114A2, FAM120B, FAM124B, FAM133B, FAM135B, FAM13C, FAM180A, FAM222B, FAM3C, FAM50B, FANCC, FAR2, FARP1, FASLG, FAT1, FAT3, FAT4, FBLN7, FBXL2, FBXO25, FBXW7, FCHO2, FEM1C, FERD3L, FEZ2, FGF14, FGF2, FGFR2, FGFR3, FGGY, FH, FHAD1, FHIP1A, FHIP2A, FHIT, FHL2, FIGN, FILIP1, FJX1, FLG, FLNB, FLRT3, FMN1, FMO1, FNBP1, FNDC3B, FNDC9, FNIP1, FNIP2, FOLR3, FOSL2, FOXB1, FOXC1, FOXD4L5, FOXI1, FOXL1, FOXN3, FRMD3, FRMD4A, FRMD5, FRMD6, FRYL, FSCN1, FSIP1, FSIP2, FST, FSTL5, FTSJ1, FUT8, FUT9, FYCO1, FZD2, FZD4, GAB2, GABRG3, GAD1, GADD45B, GADL1, GALNT10, GALNT15, GALNT17, GALNT2, GALNT3, GALNT5, GALNT6, GALNT7, GALNTL6, GAP43, GASK1B, GATA3, GBA3, GBE1, GBF1, GCK, GDNF, GFOD2, GFRA1, GGH, GIT2, GJA1, GJD4, GK5, GLCCI1, GLI2, GLIPR1, GLIPR2, GLIS3, GLRB, GLS, GNA12, GNA14, GNAL, GNB5, GOLGA4, GOLGA7, GOLIM4, GOLM1, GPATCH2, GPC1, GPC6, GPD2, GPN1, GPR151, GPR171, GPR22, GPR37L1, GPR45, GPR87, GRB14, GREB1L, GREM1, GRHL2, GRHL3, GRIA1, GRIA2, GRID2, GRIK2, GRIK4, GRIN3A, GRIP1, GRK3, GRM7, GRPR, GSDMC, GSG1, GSN, GSTM4, GTF2H5, GTF3C4, GUCY1A2, GULP1, H1-2, H2AC4, HAND2, HAS2, HCAR2, HCN2, HDAC2, HDAC9, HDGFL1, HEATR1, HEATR5A, HECTD1, HECTD4, HECW2, HEG1, HERC3, HEXB, HHAT, HIBADH, HIPK2, HIVEP3, HJV, HKDC1, HLA-DRB5, HMCN1, HMGA2, HMHB1, HMOX2, HNMT, HOPX, HOXB1, HPCAL1, HPS1, HPX, HRH1, HS1BP3, HS3ST2, HS3ST3A1, HS3ST5, HS6ST1, HSF2BP, HSPA12A, HSPA5, HSPG2, HTR1D, HTR2A, HYI, ICE1, ID1, ID3, IFFO2, IFIT3, IFNG, IFNK, IGF1, IGF1R, IGF2BP3, IGFBP3, IGFL3, IGSF10, IKBKB, IL18, IL1R1, IL21, IL24, IL7R, ILDR2, INPP4A, INPP4B, INPP5A, INSIG1, INSYN2B, INTS14, IPCEF1, IPMK, IPO8, IQCJ-SCHIP1, IQGAP2, IRF1, IRS2, IRS4, IRX1, IRX3, ITFG1, ITGA2, ITGA3, ITGAV, ITGB1, ITGB2, ITGB3, ITGB5, ITGB6, ITGB8, ITGBL1, ITPR2, ITPRID2, ITSN1, IWS1, JADE1, JAK1, JAKMIP2, JARID2, JCAD, JPH2, KANK1, KATNAL1, KCMF1, KCNA4, KCNE4, KCNG2, KCNH1, KCNIP1, KCNIP3, KCNIP4, KCNJ12, KCNJ16, KCNJ2, KCNJ6, KCNK9, KCNMA1, KCNMB4, KCNQ5, KCNT2, KCNU1, KCNV1, KCTD1, KCTD4, KDM4C, KDM5C, KDR, KHDRBS3, KIAA0825, KIAA1217, KIAA1328, KIAA1549L, KIAA1614, KIAA1958, KIAA2012, KICS2, KIF13A, KIF13B, KIF25, KIF2B, KIF5C, KIF6, KLF12, KLF5, KLF6, KLF7, KLHL38, KPNA6, KRABD4, KRCC1, KRT80, KRT86, KSR1, KTN1, LACTB, LAMA3, LAMB1, LAMC1, LANCL1, LAPTM4A, LARP1B, LATS2, LAYN, LBH, LCA5, LCOR, LCORL, LDLR, LDLRAD3, LEMD2, LEPROT, LGALSL, LGI1, LHCGR, LHFPL1, LHFPL6, LHFPL7, LHX2, LIF, LIMA1, LIMCH1, LIMD1, LIMS1, LIPC, LLPH, LMNTD1, LMOD2, LNPEP, LNPK, LOC728392, LOXL4, LPCAT2, LPP, LRATD2, LRIG2, LRIG3, LRMDA, LRP1B, LRRC17, LRRC20, LRRC4C, LRRC58, LRRC75A, LRRC8D, LRRCC1, LRRFIP1, LRRN3, LRRTM3, LRTM1, LSAMP, LSM3, LSM6, LTBP2, LUM, LURAP1L, LY6K, LYPD1, LYRM1, LYST, LYZL1, MACC1, MACF1, MACROD2, MAD1L1, MAD2L1, MAEA, MAF, MAFK, MAGEB17, MAGEB2, MAGEF1, MAGI1, MAGOHB, MAMDC2, MAML3, MAN2A1, MANF, MAP2, MAP2K6, MAP3K1, MAP3K14, MAP3K20, MAP3K4, MAP3K5, MAP3K7, MAP3K7CL, MAP4, MAP4K4, MAP4K5, MAPK10, MAPK9, MAPKAP1, MAPRE2, MAPRE3, MARCHF10, MARCKS, MAST2, MAST4, MATCAP2, MB, MB21D2, MBD5, MBL2, MBNL2, MBP, MBTPS2, MCC, MCF2L2, MCMBP, MCUR1, MDFIC, ME1, ME3, MEAK7, MECOM, MED12L, MED15, MED27, MEF2C, MEGF10, MEIS1, METAP1, METRN, METRNL, METTL15, METTL21C, METTL27, METTL8, MEX3B, MFSD2B, MGAT4C, MGAT5B, MGLL, MICAL2, MICALL1, MICU2, MID1, MIMS1, MIOS, MKLN1, MLPH, MMADHC, MMP16, MMP20, MN1, MNAT1, MOGAT1, MOXD1, MPDZ, MRPL13, MRPL33, MRPL45, MRPS22, MRPS25, MRTFA, MSI1, MSI2, MSL2, MSL3, MSRB3, MTBP, MTCL1, MTHFD1L, MTHFD2L, MTMR1, MTMR2, MTURN, MTUS2, MTX3, MYBPH, MYEOV, MYF6, MYH9, MYL1, MYL12B, MYL2, MYLK, MYO10, MYO16, MYO18B, MYO1E, MYO5A, MYO9B, MYOF, MYOM3, MYPN, MYSM1, MYZAP, N4BP1, NAA20, NABP1, NAV2, NAV3, NBPF10, NBPF20, NCAM1, NCOA3, NCOA7, NDFIP1, NDFIP2, NDST1, NDUFA11, NDUFA12, NDUFAF2, NDUFB5, NDUFV2, NEBL, NEDD1, NEDD4, NEDD4L, NEDD9, NEGR1, NEK10, NEK11, NEK6, NEK8, NEUROD1, NF1, NF2, NFATC3, NFIA, NFIB, NFKB1, NHSL1, NIBAN2, NIN, NINJ2, NIPA2, NIPAL3, NIPBL, NKIRAS1, NKX2-4, NKX6-3, NLN, NMBR, NMD3, NMNAT2, NMT2, NNMT, NOAZFP, NOC3L, NOCT, NOG, NOL6, NOTCH2, NOVA1, NOVA2, NOX3, NPAS2, NPAS3, NPIPA3, NPIPB13, NPL, NPPB, NPTN, NR1I2, NR3C1, NR3C2, NRCAM, NRG3, NRIP1, NRP1, NRXN3, NSFL1C, NSMAF, NT5DC3, NT5E, NTM, NTRK2, NUAK1, NUDCD3, NUDT12, NUP210, NUP214, NUP93, NWD2, NXN, NXNL2, NXPH2, OAZ2, ODAPH, OLFML2A, OR10V1, OR4C46, OR8D1, ORMDL3, OSBPL3, OSBPL6, OSBPL9, OSER1, OSMR, OSTC, OSTF1, OXR1, OXSM, OXSR1, P2RX4, P2RX7, P3H2, PACRG, PACS1, PADI2, PAG1, PALMD, PANK1, PAQR8, PARD3, PARD3B, PARD6B, PARVA, PATJ, PAX8, PBRM1, PBX1, PCDH10, PCDH15, PCDH17, PCDH9, PCID2, PCNX1, PCSK2, PCSK5, PCTP, PDCD1LG2, PDE1A, PDE1C, PDE3A, PDE4B, PDE4D, PDE4DIP, PDE7A, PDE7B, PDE8B, PDE9A, PDGFB, PDGFC, PDGFRA, PDP1, PDSS1, PEAK1, PEDS1-UBE2V1, PEPD, PEX14, PFDN1, PFKP, PGAP1, PGCKA1, PGRMC2, PHACTR1, PHAF1, PHB1, PHF20, PHKB, PHLDB2, PHLPP1, PHLPP2, PHYHD1, PICALM, PIGP, PIK3C2A, PIK3CG, PIM1, PIP4K2A, PISD, PITPNC1, PITRM1, PJA2, PKD1L2, PLAAT1, PLAC1, PLAU, PLCB4, PLCE1, PLD5, PLEKHA2, PLEKHA5, PLEKHA7, PLEKHG1, PLEKHG7, PLEKHO1, PLET1, PLK2, PLOD2, PLS1, PLSCR5, PLXNA2, PLXNC1, PM20D2, PMFBP1, PMS1, PNMA2, PODXL, POFUT2, POLQ, POLR3B, PON1, POPDC3, POSTN, POU3F2, POU3F4, POU4F3, POU5F1B, PPARGC1A, PPFIA2, PPL, PPP1R12A, PPP1R12B, PPP1R14C, PPP1R17, PPP1R3C, PPP1R3G, PPP1R9A, PPP2R2B, PPP4R1, PPP6R3, PRAG1, PRCP, PRDM2, PRDX6, PREP, PRF1, PRICKLE1, PRICKLE2, PRIM2, PRKAB2, PRKACB, PRKAG2, PRKCA, PRKCB, PRKCE, PRKCH, PRKCZ, PRKRIP1, PRL, PRNP, PROM1, PRR16, PRR5L, PRSS23, PRSS38, PRTG, PRUNE2, PSAP, PSD3, PSMB2, PSMG2, PSTK, PTBP2, PTCD3, PTDSS1, PTGR2, PTHLH, PTK2, PTN, PTPN1, PTPN14, PTPRB, PTPRC, PTPRD, PTPRE, PTPRG, PTPRJ, PTPRK, PTRH2, PTX3, PUM3, PWWP2A, PXDC1, PYDC2, QKI, RAB10, RAB11FIP1, RAB28, RAB30, RAB3IP, RAB42, RABGAP1L, RAD18, RAD23B, RAD51B, RADIL, RAF1, RAI14, RALGAPA2, RALY, RANBP3L, RANGAP1, RAP1B, RAPGEF2, RAPGEF4, RARB, RARS1, RASAL2, RASEF, RASGRP3, RASSF10, RASSF6, RASSF8, RBBP8, RBFOX2, RBM19, RBM20, RBMS2, RBMS3, RBPJ, RC3H1, RDH14, RDX, RECK, REEP3, RERE, RFC3, RFPL4B, RFX8, RGL1, RGMB, RGS1, RGS12, RGS4, RGS6, RHOBTB1, RHOBTB3, RHOJ, RIMKLB, RIMS2, RIOK3, RIPK2, RIPOR2, RLN2, RMI2, RMND5A, RMP64, RND3, RNF11, RNF113B, RNF144A, RNF145, RNF180, RNF181, RNF19A, RNF216, RNF220, RNF24, RNF43, RNLS, ROBO1, RORB, RP9, RPE65, RPEL1, RPH3A, RPL22L1, RPN2, RPS14, RPS23, RPS27, RPS27A, RPS29, RPS6KA3, RPTOR, RRAS, RRAS2, RSRC2, RTN4, RUBCN, RUFY4, RUNX1, RUNX2, RUSC2, RYBP, RYR3, S100A10, SAE1, SALL1, SAMD13, SAMD4A, SAMD9, SATB2, SBF2, SCAF8, SCG2, SCHIP1, SCIN, SCLT1, SCN8A, SCNN1B, SCTR, SDC2, SDK1, SEC11C, SEC14L1, SEC16B, SEC22B, SEL1L, SEMA3A, SEMA3B, SEMA3C, SEMA3D, SEMA3E, SEMA6A, SEMA7A, SEPTIN11, SERP2, SERPINB1, SERPINE1, SESN3, SETD2, SFI1, SFMBT2, SFRP1, SFRP4, SFXN5, SGK1, SGMS2, SGO1, SH3BP4, SH3RF1, SH3RF2, SH3TC2, SHB, SHISA9, SHOC1, SHROOM3, SIAH3, SIGLEC15, SKA2, SKAP1, SLC12A8, SLC16A7, SLC17A5, SLC1A3, SLC1A7, SLC20A2, SLC22A16, SLC22A23, SLC22A5, SLC24A1, SLC24A2, SLC25A18, SLC25A26, SLC25A3, SLC25A45, SLC26A9, SLC2A12, SLC2A3, SLC2A8, SLC30A5, SLC35F1, SLC35F2, SLC35F6, SLC38A1, SLC38A11, SLC39A10, SLC3A1, SLC44A3, SLC45A1, SLC4A2, SLC4A7, SLC66A3, SLC6A20, SLC7A5, SLC8A1, SLF2, SLFN12, SLIT2, SLIT3, SMAD2, SMAD3, SMAD6, SMAD7, SMARCA1, SMKR1, SMNDC1, SMS, SMURF2, SMYD2, SMYD3, SNAI1, SND1, SNRPE, SNTB1, SNTG1, SNU13, SNX16, SNX18, SNX19, SNX24, SNX25, SNX8, SOCS3, SOCS6, SOHLH2, SORBS1, SORBS2, SORD, SOS2, SOST, SOWAHC, SOX2, SOX21, SOX9, SPAAR, SPAG9, SPATA13, SPATA31D1, SPATA46, SPATS2L, SPCS3, SPEN, SPIDR, SPIN1, SPIN4, SPIRE1, SPMIP3, SPOPL, SPP1, SPP2, SPRED2, SPRY1, SPRY2, SPRY3, SPRY4, SPTAN1, SPTBN1, SPTBN5, SPTLC3, SRFBP1, SRGAP1, SRGAP2, SRGAP2C, SRPX, SRSF3, SSH1, ST3GAL1, ST3GAL3, ST3GAL5, ST6GALNAC5, STAB2, STAC, STARD13, STAT5A, STING1, STK10, STK17A, STK24, STK3, STK31, STK32A, STK32B, STK4, STK40, STMP1, STON2, STPG4, STT3B, STXBP6, STYXL2, SUCLG2, SUGCT, SULF1, SULF2, SULT1A1, SULT1C4, SUPT7L, SVIL, SYN3, SYNC, SYNDIG1, SYNE1, SYNJ2, SYNM, SYNPO, SYT1, SYTL2, TAB3, TADA1, TAGLN2, TANC1, TANC2, TAPT1, TASP1, TBC1D10B, TBC1D14, TBC1D2, TBC1D22A, TBC1D23, TBC1D4, TBC1D8, TBCE, TBK1, TBX19, TBX3, TBXT, TCEA1, TCF12, TCF4, TCF7L2, TCIM, TEAD1, TECPR1, TEK, TENM2, TENM3, TENM4, TENT4B, TES, TET2, TEX2, TEX26, TFAM, TFAP2C, TFDP2, TGFA, TGFBR2, TGFBR3, TGM2, TGM5, THADA, THAP2, THBS1, THRB, THSD4, TIAM1, TIAM2, TIGD6, TIMCC, TK2, TLE1, TLE4, TLN2, TLR4, TM4SF1, TM4SF18, TM4SF4, TMCC1, TMCC2, TMCO4, TMED10, TMED7, TMEFF2, TMEM106B, TMEM123, TMEM130, TMEM131, TMEM131L, TMEM14B, TMEM158, TMEM161B, TMEM170B, TMEM174, TMEM178A, TMEM200A, TMEM200C, TMEM212, TMEM217, TMEM232, TMEM265, TMEM38B, TMEM43, TMEM45A, TMEM45B, TMEM52B, TMEM53, TMEM61, TMEM64, TMEM65, TMEM67, TMEM87B, TMOD3, TMPRSS5, TMSB10, TMTC3, TMTC4, TMX3, TNC, TNFAIP1, TNFRSF19, TNFSF18, TNFSF4, TNFSF8, TNP1, TNRC6A, TNRC6B, TNS3, TOM1L2, TOP1, TOX, TP63, TPBG, TPCN2, TPD52L1, TPM1, TPRA1, TPRG1, TPTE, TRAK1, TRAM1L1, TRIB2, TRIL, TRIM25, TRIM33, TRIM37, TRIM42, TRIM43, TRIM45, TRIM5, TRIM55, TRIM56, TRIM69, TRIO, TRIOBP, TRIP11, TRNP1, TRPM3, TRPS1, TSC22D2, TSEN15, TSHZ2, TSN, TSPAN12, TSPAN2, TSPAN8, TSPAN9, TSPYL5, TTBK2, TTC3, TTC32, TTC7A, TTC7B, TUBB2A, TUBB6, TULP4, TXK, TXN2, TXNDC2, TXNRD1, TXNRD2, UAP1, UBAC2, UBAP1, UBAP2, UBASH3B, UBE2E1, UBE2E3, UBE2H, UBE2J2, UBE3D, UBR4, UBXN7, ULK4, UMODL1, UNC5C, UNC5CL, UQCC1, UQCC5, UQCRHL, USP12, USP18, USP25, USP39, USP54, USP6NL, UTRN, UTS2B, UVRAG, UXS1, VAMP5, VANGL1, VAT1L, VAV3, VCAM1, VCL, VGLL2, VGLL3, VGLL4, VIT, VMP1, VNN2, VOPP1, VPS13B, VPS18, VPS37C, VPS50, VPS53, VSIR, VSTM2L, VWCE, VWF, VXN, WARS2, WDFY2, WDFY3, WDR19, WDR48, WDR75, WEE1, WFDC3, WFS1, WIPF1, WNT3, WWC1, WWC2, WWP2, WWTR1, XAF1, XIRP2, XPA, XPO6, XRCC4, YTHDF3, ZBED1, ZBED11, ZBTB18, ZBTB20, ZBTB38, ZBTB5, ZCCHC14, ZCCHC8, ZFAND3, ZFAND6, ZFHX3, ZFHX4, ZFP36L1, ZFP36L2, ZFP64, ZG16B, ZHX2, ZIC4, ZMAT4, ZMIZ1, ZMIZ2, ZMYND11, ZMYND8, ZNF280D, ZNF362, ZNF365, ZNF366, ZNF367, ZNF385D, ZNF431, ZNF462, ZNF469, ZNF488, ZNF502, ZNF507, ZNF516, ZNF521, ZNF529, ZNF562, ZNF582, ZNF608, ZNF621, ZNF628, ZNF648, ZNF655, ZNF658, ZNF703, ZNF706, ZNF714, ZNF716, ZNF792, ZNF804A, ZNF860, ZNF92, ZNG1C, ZP3, ZSCAN25, ZSWIM6, ZXDA
Column: supp_gad.338681.120_Supplemental_Table_S3.xlsx-S3D_Peaks_2SAYAP1_HA-Unnamed_14
Caption: Supplemental Material

Genes (1517): ABCA1, ABCA4, ABCB11, ABCC12, ABCC3, ABCC4, ABHD12, ABHD2, ABHD4, ABHD5, ABI3BP, ABL1, ABL2, ABLIM1, ABTB2, ACAT2, ACKR3, ACP7, ACSL3, ACSM6, ACTBL2, ACTN4, ACVR2A, ADAM10, ADAM12, ADAM9, ADAMTS14, ADAMTS15, ADAMTS18, ADAMTS3, ADAMTS6, ADAMTS8, ADAMTSL1, ADAMTSL3, ADAMTSL4, ADCY10, ADGRG6, ADORA2B, ADORA3, ADRA1D, ADRB2, ADTRP, AFAP1, AFF2, AFF3, AFG2A, AGAP1, AGK, AGPS, AGR3, AHR, AK2, AK5, AKAP12, AKAP13, AKAP6, AKAP7, AKIP1, AKR1E2, AKT3, ALDH1A1, ALDH3B1, ALDH7A1, ALDH8A1, ALG1L2, ALOX5AP, ALPK2, ALS2, AMIGO2, AMOT, AMOTL1, AMOTL2, AMPD3, ANAPC1, ANGPT2, ANK1, ANK2, ANK3, ANKRD1, ANKRD10, ANKRD13A, ANKRD28, ANKRD33B, ANKRD46, ANKRD55, ANO4, ANXA1, ANXA2, ANXA3, ANXA5, AOPEP, APBB2, APCS, APH1B, APOBEC2, ARB2A, ARFGAP2, ARHGAP12, ARHGAP17, ARHGAP29, ARHGAP31, ARHGEF26, ARHGEF28, ARID1A, ARID1B, ARID3B, ARID5B, ARK2C, ARK2N, ARL4C, ARMC3, ARSJ, ART4, ASAP1, ASAP2, ASB3, ASB5, ASMT, ASPHD2, ATF1, ATF3, ATOX1, ATP10D, ATP23, ATP2B4, ATP6V0A1, ATP8B1, ATPAF2, ATXN1, ATXN10, ATXN7L1, AVL9, AVPR1A, AZIN1, AZIN2, B4GALT1, BABAM2, BACH2, BAIAP2L1, BAMBI, BANP, BBS10, BBS12, BCAR3, BCAS1, BCKDHB, BCL10, BCL2L1, BCL6, BDH1, BEAN1, BET1, BHLHE41, BICRA, BIRC2, BIRC3, BLK, BMAL1, BMAL2, BMP1, BMP4, BMP7, BMPR1B, BMX, BNC1, BNIP3L, BPGM, BRF2, BST1, BTBD10, BTBD9, BTD, BTF3, BUB1B, C11orf91, C12orf75, C12orf76, C16orf95, C17orf78, C19orf33, C1D, C1QTNF7, C1orf116, C1orf185, C2CD3, C4orf51, C8orf58, CABCOCO1, CABLES1, CADM1, CALD1, CALM2, CALML3, CAMK2D, CAMK2G, CAMTA1, CAP2, CAPN13, CAPZA2, CARD10, CASK, CASS4, CAST, CASZ1, CAV1, CAV2, CAVIN1, CAVIN2, CBLB, CBLL2, CBR4, CC2D2A, CCBE1, CCDC112, CCDC71L, CCDC80, CCDC81, CCDC85C, CCL11, CCL2, CCN1, CCN2, CCN5, CCN6, CCND1, CCNY, CCSER2, CCT8L2, CD180, CD28, CD34, CD36, CD44, CD59, CD9, CDA, CDC42EP3, CDC6, CDCA7, CDCP1, CDH1, CDH13, CDH2, CDH20, CDH4, CDH5, CDHR3, CDIN1, CDK15, CDK6, CDKN3, CDR2, CDV3, CELSR1, CEMIP2, CENPN, CEP112, CEP63, CFAP20DC, CFAP95, CGN, CHD6, CHML, CHN1, CHN2, CHRNA1, CHRNB3, CIITA, CIMIP1, CITED2, CLASP1, CLDN1, CLDN16, CLDN23, CLDN34, CLEC3B, CLIP2, CLIP4, CLMN, CLSTN1, CLXN, CMIP, CMSS1, CNIH3, CNST, CNTN1, COG7, COL11A1, COL27A1, COL4A1, COL4A2, COL6A3, COL8A1, COLGALT2, COMTD1, COPS8, COQ2, CORO1C, CORO7-PAM16, COTL1, COX7A1, CPA1, CPA4, CPA5, CPED1, CPM, CRADD, CREB1, CRH, CRHBP, CRIM1, CRISPLD2, CRNN, CRPPA, CRTAM, CRYAA, CSF2, CSF2RB, CSNK1A1, CSNK1G3, CTAG1B, CTAGE1, CTHRC1, CTIF, CTLA4, CTNNAL1, CTPS1, CTSL, CTTNBP2NL, CUBN, CUEDC1, CUX1, CXCL6, CXCL8, CYP24A1, CYTH3, DAAM1, DACH1, DACT1, DAGLB, DAP, DCAF5, DCBLD2, DCC, DCDC2, DCLK1, DCLK3, DCP2, DCTD, DDAH1, DDHD1, DDX18, DDX47, DDX52, DDX60L, DEFB115, DENND2A, DENND2B, DENND3, DENND5B, DERA, DGKD, DGKH, DHCR24, DHX15, DIAPH3, DIO2, DIRAS3, DKK1, DKK3, DLG1, DLG5, DLX2, DNAH5, DNAJB6, DNAJC1, DNAJC11, DNAJC6, DNM3, DOCK1, DOCK10, DOCK2, DOCK5, DPF3, DPH6, DPH7, DPYSL2, DRD2, DSEL, DST, DTWD1, DUSP1, DUSP14, DUSP5, DUT, DYNC1H1, EBNA1BP2, ECE1, EDN1, EDN2, EED, EEPD1, EFCAB13, EFHC1, EFNA5, EGFL6, EGFR, EGLN3, EHD4, EHF, EIF2AK1, EIF2AK3, ELAC1, ELAPOR1, ELF3, ELFN2, EMP1, EN1, ENAH, ENC1, ENTPD4, ENTREP2, EPAS1, EPB41L2, EPB41L4B, EPCAM, EPDR1, EPG5, EPHA3, EPHA4, EPN2, EPS15L1, EPS8, ERBB4, ERBIN, ERG28, ERGIC1, ERI3, ERRFI1, ERVFRD-1, ESD, ETAA1, ETS1, EVA1A, EXOSC7, EXOSC9, EXT1, EYA4, F2RL1, F3, FAHD2A, FAM120B, FAM13C, FAM180A, FAM234B, FAM50B, FAM8A1, FAN1, FANK1, FASLG, FAT1, FAT3, FAT4, FBLN1, FBN1, FBXO28, FBXO32, FCHO2, FERD3L, FEZ2, FGF1, FGF13, FGF2, FGFR3, FGGY, FHAD1, FHIP2A, FHL2, FIGN, FILIP1L, FJX1, FKBP1A, FLG, FLNB, FMN1, FNDC9, FNIP2, FOLR3, FOSL2, FOXC1, FOXE1, FOXI1, FOXL1, FOXN3, FOXO3, FRMD4A, FRMD5, FRMD6, FRMPD4, FRYL, FSCN1, FST, FSTL1, FSTL5, FTO, FTSJ1, FUT8, FYN, FZD2, GAB2, GABRP, GAD1, GADD45A, GADD45B, GADL1, GALNT15, GALNT17, GALNT2, GALNT5, GALNT7, GAP43, GARRE1, GASK1B, GATA3, GBA3, GBX2, GDF6, GDNF, GGH, GIT2, GJA1, GJA10, GLIPR2, GLIS3, GLRX, GLS, GNA12, GNAL, GNAT3, GNG12, GOLGA4, GPN1, GPR37L1, GPR87, GRAMD2B, GRB14, GREM1, GRHL3, GRIA1, GRIN2B, GRIP2, GRK3, GSDMC, GSG1, GTF2H5, GTF2IRD1, GUCA2A, GULP1, HAS2, HCN2, HDAC2, HDAC9, HDGFL1, HECTD1, HECW2, HEG1, HERC3, HERPUD2, HEXB, HHAT, HIF1A, HIPK2, HIVEP2, HIVEP3, HLA-DRB5, HMCN1, HMGA2, HMHB1, HMOX2, HNF1B, HNMT, HOATZ, HOXB1, HPS4, HPS5, HS3ST3A1, HSF2BP, HSPA5, HSPG2, HTR1D, HTR2A, HYI, ID3, IFFO2, IFIT2, IFIT3, IFT122, IGF1R, IGFBP1, IGFBP3, IGFL1, IGFL3, IGFL4, IGSF23, IKZF2, IL18, IL21, IL6R, IL7R, INPP4B, INPP5A, INSIG2, INSYN2B, INTS14, IPMK, IQCJ-SCHIP1, IQGAP2, IRAK1BP1, IRF1, IRF2BP2, IRS1, IRS2, IRS4, IRX3, ITGA3, ITGA6, ITGB1, ITGB2, ITGB5, ITGB6, ITGB8, ITGBL1, ITPR2, ITSN1, JADE1, JAG1, JAK1, JARID2, JCAD, JMJD4, JPH2, JUN, KANK1, KANK4, KAT14, KATNAL1, KCMF1, KCNA4, KCNE4, KCNH1, KCNH7, KCNIP1, KCNIP3, KCNIP4, KCNJ12, KCNJ16, KCNJ2, KCNJ6, KCNMA1, KCNMB3, KCNMB4, KCNQ5, KCNS1, KCNU1, KCTD4, KDM4C, KIAA1549L, KIAA1755, KIAA1958, KIF13A, KIF13B, KIF25, KIF3C, KIF6, KLF5, KLF6, KLF7, KLHL38, KLHL5, KRABD4, KRR1, KRT18, KRT7, KRT78, KRT8, KRT80, KRT86, KRTAP2-1, KRTAP2-3, KSR1, KTN1, LACTB, LAMA3, LAMB1, LAMC2, LAPTM4A, LATS2, LAYN, LBH, LDLRAD3, LEPR, LEPROT, LETM2, LGALSL, LGR4, LHCGR, LHFPL1, LHFPL6, LHX2, LIF, LIMA1, LIMD1, LIMS1, LIPA, LIPC, LIPH, LLPH, LMNTD1, LMO7, LOC728392, LOX, LOXL4, LPCAT2, LPP, LRATD2, LRMDA, LRRC17, LRRC4C, LRRC69, LRRC75A, LRRC8D, LRRFIP2, LRSAM1, LRTM1, LSM3, LTBP2, LUM, LY6K, LYRM1, LYST, LYZL1, MACC1, MACF1, MAD1L1, MAEA, MAGEB17, MAGOHB, MALT1, MAMDC2, MAN2A1, MAP2, MAP2K6, MAP3K1, MAP3K14, MAP3K7CL, MAP4K4, MAPK4, MAPK8, MAPRE2, MARCKS, MAST2, MB, MB21D2, MBL2, MBNL2, MBP, MCC, MCTS2, ME3, MEAK7, MED15, MED30, MEDAG, MEF2C, MET, METTL15, METTL27, METTL8, MFAP5, MFGE8, MFHAS1, MFSD2A, MFSD2B, MGAT5B, MGLL, MICAL2, MICAL3, MICALL1, MID1, MIMS1, MKKS, MKLN1, MLLT3, MLPH, MMADHC, MMP10, MMP13, MMP20, MMP7, MN1, MNAT1, MOCS3, MOGAT1, MOK, MPRIP, MRPL33, MRPL46, MRPS23, MRPS25, MRTFA, MSRB3, MTCL1, MTHFD1L, MTHFD2L, MTMR1, MTMR3, MTSS2, MTX3, MYEOV, MYF6, MYH9, MYL12A, MYL2, MYLK, MYO16, MYO18B, MYOF, MYOM3, MYPN, NAA20, NABP1, NALCN, NARS2, NAT10, NAV2, NAV3, NCAM1, NCOR2, NDFIP1, NDST1, NDUFA12, NDUFV2, NEDD4L, NEDD9, NEK6, NEK7, NENF, NEURL1, NF1, NF2, NFATC2, NFIB, NGF, NIBAN2, NID1, NID2, NINJ2, NKIRAS1, NKX2-6, NKX6-3, NLN, NMBR, NMNAT2, NMRAL1, NMT2, NNMT, NOCT, NOG, NOL10, NOTCH2, NOTCH2NLA, NPAS3, NR3C1, NR3C2, NRCAM, NRDC, NREP, NRG3, NRIP1, NRP1, NRP2, NRXN3, NSFL1C, NSMAF, NT5C1B, NT5E, NTM, NTN4, NTRK2, NUAK1, NUAK2, NUB1, NUBPL, NUDT12, NUP210, NUP93, NXN, NXNL2, ODC1, OPTC, OR2S2, ORMDL3, OSBP2, OSBPL3, OSBPL9, OSTF1, OTUD3, OXTR, P2RX4, P2RX7, P3H2, PACRG, PACSIN2, PADI1, PADI2, PALLD, PALM2AKAP2, PALMD, PANK1, PANK3, PAPPA, PARD3, PARD3B, PARD6B, PAX8, PBRM1, PCDH18, PCNX1, PCSK1, PCSK5, PDCD1LG2, PDE1C, PDE3A, PDE4B, PDE4DIP, PDE7B, PDE9A, PDGFB, PDGFC, PDLIM1, PDLIM2, PDP1, PDZK1, PEAK1, PEX14, PFDN1, PFKP, PGRMC2, PGS1, PHACTR1, PHF20, PHKB, PHLDA1, PHLDB2, PHLPP1, PICALM, PIGC, PIK3CG, PIM1, PINK1, PIP4K2A, PITPNM3, PITRM1, PKD2, PKIG, PKN2, PLAC1, PLAU, PLB1, PLCB4, PLCXD2, PLD1, PLD5, PLEKHA2, PLEKHG1, PLEKHG5, PLEKHG6, PLEKHG7, PLET1, PLK2, PLOD2, PLSCR5, PLXNA2, PLXNC1, PMAIP1, PML, PMS1, PNMA2, POLR2B, POLR3B, PON1, POSTN, POU3F2, POU4F3, POU5F1B, PPARGC1A, PPFIA2, PPL, PPP1R12A, PPP1R15B, PPP1R17, PPP1R3B, PPP1R3C, PPP1R3G, PPP2R2D, PPP4R1, PRAG1, PRDM1, PREP, PREX1, PRICKLE1, PRICKLE2, PRIM2, PRKAG2, PRKCA, PRKCE, PRKCH, PRMT8, PROM1, PRPF18, PRPS2, PRR16, PRR5L, PRSS23, PRSS38, PRUNE2, PSAP, PSAT1, PSD3, PSEN2, PSG1, PSG2, PSG3, PSG5, PSG9, PSMB2, PSMD3, PSMG4, PTBP2, PTCD2, PTCD3, PTDSS1, PTHLH, PTK2, PTPN1, PTPN14, PTPRB, PTPRC, PTPRE, PTPRG, PTPRJ, PTPRK, PTRH2, PTTG1IP, PUM3, PXDC1, PXN, QKI, QPCT, QTMAN, RAB10, RAB11FIP1, RAB30, RAD18, RAD23B, RAD51B, RAI14, RANBP3L, RAP1A, RAP1B, RAPGEF1, RAPGEF4, RARA, RARB, RASAL2, RASSF10, RASSF6, RASSF8, RBBP6, RBBP8, RBFOX2, RBM20, RBMS3, RBPJ, RCAN1, RERE, REV1, RFK, RFPL4B, RGMB, RGS1, RGS12, RGS4, RGS9, RHOBTB1, RHOBTB3, RHOJ, RIC1, RIMKLB, RIMS1, RIN2, RIPOR2, RIPOR3, RMDN2, RMND1, RMP64, RND3, RNF11, RNF145, RNF181, RNF185, RNF19B, RNF216, ROPN1L, RP9, RPEL1, RPL22L1, RPL26, RPRD1B, RPS14, RPS29, RPS6KA3, RRAS, RRAS2, RTKN2, RUMY4, RUNX1, RUNX1T1, RUNX2, RUSC2, RYBP, RYR3, S100A10, S100G, SAE1, SAMD4A, SAMD9, SATB2, SBF2, SCD5, SCGB1A1, SCHIP1, SCIN, SCNN1B, SDC2, SEC14L1, SEC16B, SEC22B, SEL1L3, SEMA3A, SEMA3B, SEMA3C, SEMA3D, SEMA3F, SEMA5A, SEMA7A, SEPTIN11, SERP2, SERPINE1, SERTAD2, SERTAD4, SETBP1, SEZ6L, SFRP1, SFRP4, SFXN5, SGK1, SGMS1, SGMS2, SGO1, SH2D4A, SH3BP4, SH3BP5L, SH3RF1, SH3RF2, SH3TC2, SHB, SHISA9, SHROOM3, SIAH3, SIPA1L2, SKAP1, SKP2, SLA, SLAIN2, SLC12A8, SLC16A12, SLC1A3, SLC1A4, SLC20A2, SLC22A23, SLC22A5, SLC25A18, SLC25A37, SLC25A51, SLC26A7, SLC2A12, SLC2A14, SLC2A2, SLC2A3, SLC2A8, SLC35D4, SLC35F6, SLC38A11, SLC38A2, SLC38A4, SLC44A1, SLC44A3, SLC45A1, SLC4A7, SLC6A20, SLC7A14, SLC7A5, SLC8A1, SLIT2, SLIT3, SLITRK6, SLX9, SMAD2, SMAD3, SMAD6, SMAD7, SMNDC1, SMOC2, SMS, SMURF2, SMYD2, SNTB1, SNTG1, SNTN, SNU13, SNX18, SNX19, SNX25, SOCS3, SORBS2, SORBS3, SOX9, SP3, SPAAR, SPATA31D1, SPATA46, SPATA9, SPCS3, SPDL1, SPEN, SPIDR, SPIN4, SPINT2, SPMIP2, SPMIP3, SPP2, SPRY2, SPRY4, SPTBN1, SPTBN5, SRBD1, SREK1, SRFBP1, SRGAP1, SRGAP2, SRGAP2C, SSBP2, SSH1, SSUH2, ST3GAL1, ST3GAL4, ST3GAL5, ST8SIA6, STAB2, STAC2, STAG1, STARD13, STAT4, STAT5A, STAU2, STC1, STK10, STK17A, STK31, STK32A, STK32B, STK4, STMP1, STOML1, STPG4, STXBP6, SUCLG2, SUGCT, SULF2, SULT1C4, SUPT7L, SUSD2, SVIL, SYN3, SYNC, SYNDIG1, SYNPO, SYNPO2, SYT1, SYTL2, TANC1, TARBP1, TARS3, TBC1D14, TBC1D2, TBC1D22A, TBC1D23, TBC1D4, TBC1D8, TBCE, TBX18, TCEA1, TCF4, TCF7L2, TCIM, TCP11L2, TEAD1, TECPR1, TEK, TENM2, TENM3, TENT5A, TES, TEX2, TEX48, TFAP2C, TFEC, TGFBR2, TGM2, TGM4, THAP2, THBS1, THG1L, THRB, THSD4, TIAM2, TIGD6, TIMCC, TIPARP, TJP2, TK2, TLE1, TLE4, TLN2, TLR4, TM4SF1, TM4SF18, TM4SF4, TMC1, TMCC1, TMCO4, TMEFF2, TMEM123, TMEM14B, TMEM158, TMEM170B, TMEM174, TMEM178A, TMEM207, TMEM212, TMEM217, TMEM252, TMEM270, TMEM52B, TMEM87B, TMEM91, TMOD3, TMPRSS11B, TMPRSS5, TMX3, TNC, TNFAIP3, TNFSF18, TNFSF4, TNFSF8, TNIK, TNIP1, TNP1, TNRC6A, TNRC6B, TNS3, TNS4, TOM1L2, TOX, TP63, TPCN2, TPM1, TPPP, TPTE, TRAF6, TRAK1, TRAK2, TRAM2, TRDMT1, TRIB1, TRIB2, TRIL, TRIM16, TRIM25, TRIM33, TRIM37, TRIM42, TRIM43, TRIM45, TRIM55, TRIM56, TRIM9, TRIO, TRNP1, TSC22D2, TSEN15, TSEN2, TSHB, TSHZ2, TSN, TSPAN2, TSPAN8, TSPAN9, TTC32, TTC7A, TUBB6, TUFT1, TXK, TXNRD1, TXNRD2, UACA, UAP1, UBASH3B, UBE2E1, UBE2J2, UBE3D, UBL3, UBR4, UGP2, ULK4, UMODL1, UNC5C, UNC5CL, UPK2, UPP1, UQCC1, UQCRHL, USP25, USP39, USP40, UTRN, VAMP5, VANGL1, VCL, VGLL3, VGLL4, VIM, VIT, VMP1, VNN2, VOPP1, VPS28, VPS53, VSIR, VSTM2L, VWA8, VWF, VXN, WDFY2, WDR75, WFDC3, WFS1, WIPF2, WNT2B, WNT5A, WWC1, WWC2, XCL2, XIRP2, XPA, XPO6, ZBED1, ZBED11, ZBED2, ZBTB17, ZBTB18, ZBTB20, ZBTB38, ZBTB5, ZCCHC14, ZFAND5, ZFP36L1, ZFP36L2, ZFP64, ZG16B, ZHX2, ZMAT4, ZMIZ1, ZMYND8, ZNF148, ZNF25, ZNF365, ZNF366, ZNF431, ZNF438, ZNF462, ZNF469, ZNF474, ZNF488, ZNF507, ZNF516, ZNF582, ZNF608, ZNF658, ZNF699, ZNF716, ZNF717, ZNF792, ZNF92, ZP3, ZSWIM6
Column: supp_gad.338681.120_Supplemental_Table_S3.xlsx-S3F_Peaks_YAP1FAM118B_HA-Unnamed_11
Caption: Supplemental Material

Paper: PMC7397849 (part 4 of 10)
